Paper: PMC11444485
Source: Rummagene, which extracts columns of genes from supplementary tables. Genes are given as human symbols even where the study used another organism, and not in the table's order.

Column: ibj-28-179.nxml-Table_1-Gene
Genes (9): CCR7, CD8A, CXCL10, FCGR3A, IFNG, IL10, IL6, PTPRC, STAT1
